Paper: PMC9127508 (part 2 of 2)
Gene lists read by software from the paper's tables and supplementary files (Rummagene). Names were converted to human gene symbols, whatever the organism studied; row order is not kept.

Column: fgene-13-854190.nxml--BRCA
Caption: well-known driver genes. The top 10 genes in each cancer type are listed in **Table 5**  Top genes identified for all cancer types. The genes are listed along with the number of samples they were labeled TSGs or OGs. Their presence or absence in CGC is also givenGeneTP53KRASSTK11CDKN2AEGFRKEAP1NF1PSMD4NFKBIAMYC
Genes (10): GATA3, IKBKB, MAP2K6, MYC, PIK3CA, PRKCA, PSMC5, PSMD12, RPS6KB1, TP53

Column: fgene-13-854190.nxml--Unnamed_3
Genes (10): APC, ARID1A, FBXW7, KRAS, MTOR, PIK3CA, PRKDC, SMAD4, SOX9, TP53

Column: fgene-13-854190.nxml--Unnamed_6
Genes (10): CDKN2A, EGFR, KEAP1, KRAS, MYC, NF1, NFKBIA, PSMD4, STK11, TP53

Column: Table6.XLSX-SuppTab6_BRCA_cTaG2_predictions-Unnamed_1
Caption: Click here for additional data file
Genes (1342): AAAS, AATF, ABCA1, ABCE1, ABI1, ABL1, ABL2, ACOX1, ACSL1, ACTA1, ACTA2, ACTB, ACTG1, ACTL6A, ACTN1, ACTR2, ACTR3, ACVR2A, ADAM17, ADCY1, ADCY7, ADIPOQ, AGO1, AGO2, AGO3, AGO4, AGRN, AGT, AHR, AJUBA, AKAP5, AKAP9, AKT1, AKT1S1, AKT2, AKT3, ANAPC1, ANAPC11, ANAPC16, ANAPC2, ANAPC4, ANAPC5, ANGPT1, ANGPTL4, AP2A2, AP2B1, AP2M1, AP2S1, AP3B1, APAF1, APEX1, APH1A, APOE, APP, AR, ARAF, AREG, ARF1, ARF6, ARHGAP35, ARHGAP5, ARHGDIA, ARHGDIB, ARHGEF2, ARHGEF6, ARHGEF7, ARID1A, ARNT, ARRB1, ASAP1, ASF1A, ASH2L, ASPH, ATF2, ATF3, ATF7, ATM, ATR, AURKB, B2M, BAD, BAG1, BAG3, BAIAP2, BAP1, BARD1, BATF, BAX, BAZ1B, BBC3, BCAR1, BCL2, BCL2L11, BCL6, BCR, BDNF, BECN1, BIN1, BIRC2, BIRC5, BLK, BLM, BLNK, BLZF1, BMPR1A, BMPR2, BPTF, BRAF, BRCA1, BRCC3, BRD1, BRD4, BRIP1, BRPF3, BTC, BTRC, BYSL, C18orf32, CACNA1C, CACNA1D, CALM2, CALM3, CAMK2B, CAMK2D, CAMK2G, CAPN1, CAPN2, CAPNS1, CAPZA1, CAPZA2, CAPZB, CARM1, CASP1, CASP10, CASP2, CASP3, CASP7, CASP8, CASP9, CAT, CAV1, CAV2, CBFB, CBL, CBLB, CBX2, CBX4, CCDC8, CCL2, CCL4, CCL5, CCNA1, CCNB1, CCND1, CCND2, CCND3, CCNH, CCNT1, CCNT2, CCT2, CCT4, CCT5, CD14, CD247, CD36, CD3D, CD3E, CD3G, CD4, CD40, CD44, CD79B, CD8B, CDC16, CDC25C, CDC26, CDC27, CDC37, CDC42, CDC5L, CDCA8, CDH1, CDK1, CDK2, CDK4, CDK5, CDK6, CDK7, CDK9, CDKN1A, CDKN1B, CDKN1C, CEBPA, CEBPB, CEBPD, CETN2, CFTR, CHD4, CHM, CHML, CHRM1, CHRNA1, CHUK, CITED1, CITED2, CLTC, COL1A1, COMMD1, COPS2, COPS3, COPS4, COPS5, COPS6, COPS8, CPT1A, CPT2, CREB1, CREB3, CREB3L2, CREB3L4, CREB5, CREBBP, CREM, CRK, CRKL, CRY2, CSF1R, CSF2RB, CSK, CSNK1A1, CSNK1D, CSNK1E, CSNK2A1, CSNK2B, CTBP1, CTCF, CTF1, CTNNA1, CTNNB1, CTNND1, CTSD, CTTN, CUL1, CUL4A, CUL4B, CUL5, CUL7, CUL9, CXCL12, CXCL2, CXCL8, CXCR4, CYCS, CYTH2, DAB1, DAB2, DAG1, DBI, DCAF13, DCTN1, DCTN3, DCTN4, DCTN6, DDB1, DDIT4, DDX5, DENR, DEPTOR, DHH, DHX9, DKC1, DLG1, DLG2, DLG3, DLG4, DMAP1, DMD, DNAJA3, DNAJB1, DNAJC7, DNM1, DNM2, DNMT1, DOCK1, DOCK4, DR1, DUSP1, DUSP5, DUT, DVL1, DYNC1H1, DYNC1I1, DYNC1I2, DYNC1LI2, DYNLL1, DYRK2, E2F1, E2F3, E2F4, E2F5, EDF1, EDN1, EDNRA, EEF1A1, EEF2, EFNA5, EFNB1, EFNB2, EFNB3, EGF, EGFR, EHHADH, EHMT1, EHMT2, EIF2D, EIF2S1, EIF3A, EIF3C, EIF3E, EIF3F, EIF3G, EIF3I, EIF3K, EIF3M, EIF4A1, EIF4E, EIF4G1, EIF5B, ELAVL1, ELMO1, ENG, ENO1, EP300, EP400, EPAS1, EPB41L1, EPC1, EPHA1, EPHA2, EPHA3, EPHA7, EPHB1, EPHB2, EPHB4, EPN1, EPOR, EPS15, EPS8, ERBB2, ERBB3, ERBB4, ERC1, EREG, ESR1, ESR2, ETF1, ETS1, ETS2, EXOC3, EXOC4, EZR, F11R, F2R, FABP4, FABP7, FAF1, FAM120B, FAS, FASN, FAT1, FAU, FBXW11, FBXW7, FCER1A, FCER1G, FCGR1A, FER, FGF1, FGF2, FGFR1, FGFR2, FGFR3, FGFR4, FGR, FKBP1A, FKBP4, FKBP5, FKBP8, FLNA, FLT1, FLT4, FN1, FOS, FOXA1, FOXO1, FOXO3, FOXO4, FOXP3, FPR1, FRS2, FRS3, FSCN1, FURIN, FYN, FZD1, FZD2, FZD5, FZD6, FZR1, GAB1, GAB2, GABARAP, GADD45A, GADD45B, GAPDH, GATA3, GATAD2A, GDI1, GFAP, GGA3, GHR, GIT1, GIT2, GJA1, GLI1, GLI3, GLMN, GNA11, GNA12, GNA13, GNA14, GNAI1, GNAI2, GNAI3, GNAO1, GNAQ, GNAS, GNB1, GNG11, GNG2, GPS1, GPS2, GRB2, GREB1, GRIA2, GRIA4, GRIN2B, GRIP1, GSK3B, GSN, GSPT1, GTF2A1, GTF2B, GTF2F1, GTF3A, GTSE1, GYS1, GZMB, HBEGF, HBP1, HBS1L, HCK, HDAC1, HDAC2, HDAC3, HDAC5, HDAC6, HDAC7, HDAC9, HELZ2, HES1, HGF, HGS, HIF1A, HIPK2, HK1, HK2, HLA-A, HLA-DRA, HLA-DRB1, HMGA1, HMGCR, HMGCS1, HMGCS2, HRAS, HSD17B4, HSF1, HSP90AA1, HSP90AB1, HSP90B1, HSPA1A, HSPA1B, HSPA2, HSPA4, HSPA5, HSPA8, HSPA9, HSPB1, HSPB8, HTT, HUWE1, ICAM1, IFNGR1, IGF1, IGF1R, IGF2, IGFBP3, IGLL5, IKBKB, IKBKG, IL10, IL12A, IL18, IL1B, IL1R1, IL2RA, IL2RB, IL2RG, IL4R, IL6, IL6R, ILK, INCENP, ING2, INPPL1, INSR, IRAK1, IRAK2, IRF1, IRF2, IRF3, IRF4, IRF5, IRF6, IRF7, IRS1, IRS2, ITCH, ITGA1, ITGA2, ITGA2B, ITGA3, ITGA5, ITGA6, ITGA9, ITGAV, ITGB1, ITGB2, ITGB3, ITGB4, ITGB6, ITGB7, ITPR1, ITPR2, ITPR3, JAK1, JAK2, JAK3, JMY, JUN, JUNB, JUND, JUP, KAT2A, KAT2B, KAT5, KAT6A, KDM1A, KDR, KEAP1, KHSRP, KIF5B, KIT, KITLG, KLF4, KLHL20, KMT2A, KMT2C, KMT2D, KPNA1, KPNA2, KPNA3, KRAS, KSR1, LAMA1, LAMA2, LAMA3, LAMA4, LAMA5, LAMB1, LAMB2, LAMB3, LAMC1, LAMC2, LAMC3, LAMTOR1, LAMTOR4, LCK, LCP2, LDB1, LEMD3, LEP, LMNA, LMNB1, LMO4, LNPEP, LPAR1, LPAR2, LPAR3, LPL, LRIG1, LRP5, LRP6, LRPPRC, LRRK2, LYAR, LYN, MALT1, MAML1, MAML2, MAML3, MAP2K1, MAP2K2, MAP2K3, MAP2K4, MAP2K6, MAP2K7, MAP3K1, MAP3K11, MAP3K14, MAP3K2, MAP3K3, MAP3K5, MAP3K7, MAP3K8, MAP4K4, MAPK1, MAPK10, MAPK11, MAPK12, MAPK13, MAPK14, MAPK3, MAPK8, MAPK9, MAPKAPK2, MAPKAPK5, MAPT, MARK3, MAX, MBP, MCL1, MCM3, MCRS1, MCTS1, MDM2, MDM4, ME1, MECP2, MED1, MED12, MEF2C, MEF2D, MEN1, MET, MITF, MLXIPL, MMP1, MMP3, MMP7, MOV10, MRAS, MRPL11, MRPS7, MS4A2, MSH2, MSL3, MST1, MTA1, MTA3, MTOR, MUC1, MYB, MYC, MYH10, MYH14, MYL9, MYO1C, MYO6, MYSM1, NBN, NCAPD2, NCBP1, NCK1, NCK2, NCOA1, NCOA2, NCOA3, NCOR1, NCOR2, NCSTN, NDC1, NDN, NF1, NF2, NFATC2, NFATC3, NFKB1, NFKBIA, NFYA, NFYB, NFYC, NGEF, NGF, NGFR, NHERF1, NHERF2, NLRP3, NME1, NMI, NOD1, NOP14, NOP58, NOS1, NOS2, NOS3, NOTCH1, NOTCH2, NOTCH3, NOTCH4, NR1H2, NR1H3, NR2F1, NR3C1, NR4A1, NR5A2, NRAS, NRG1, NRG3, NRIP1, NTF3, NTF4, NTRK1, NTRK2, NUMB, NUP107, NUP133, NUP153, NUP155, NUP160, NUP188, NUP205, NUP210, NUP214, NUP35, NUP37, NUP50, NUP54, NUP62, NUP85, NUP88, NUP98, OGT, OPTN, OTUD7B, PA2G4, PAFAH1B1, PAG1, PAK1, PAK2, PAK3, PAK4, PBX1, PCGF2, PCK1, PCNA, PDCD6IP, PDGFA, PDGFB, PDGFRA, PDGFRB, PDPK1, PEBP1, PECAM1, PELP1, PER1, PGR, PHC1, PHC2, PHC3, PIAS3, PIAS4, PIK3C2B, PIK3C2G, PIK3C3, PIK3CA, PIK3CB, PIK3CD, PIK3CG, PIK3R1, PIK3R2, PIK3R3, PIK3R6, PIM1, PIN1, PINK1, PIP5K1A, PIP5K1B, PIP5K1C, PITX2, PKM, PKN1, PLA2G4A, PLAU, PLCG1, PLCG2, PLD1, PLD2, PLEC, PLIN1, PLK3, PML, POLE3, POLR2A, POLR2B, POLR2E, POLR2G, POLR2L, POM121, POM121C, POMC, POP1, POP5, POP7, PPARA, PPARD, PPARG, PPARGC1A, PPP1CA, PPP1CB, PPP1CC, PPP1R12A, PPP1R15A, PPP1R1B, PPP1R3C, PPP1R9B, PPP2CA, PPP2CB, PPP2R1A, PPP2R1B, PPP2R2A, PPP2R5A, PPP2R5B, PPP2R5C, PPP2R5D, PPP2R5E, PPP3CA, PPP3CB, PPP3CC, PPP3R1, PPP5C, PRKAA1, PRKAA2, PRKAB1, PRKAB2, PRKACA, PRKACB, PRKAG1, PRKAG2, PRKAR1A, PRKAR1B, PRKAR2A, PRKAR2B, PRKCA, PRKCB, PRKCD, PRKCE, PRKCI, PRKCQ, PRKCZ, PRKD1, PRKG2, PRMT1, PRNP, PSEN1, PSMA1, PSMA2, PSMA3, PSMA4, PSMA5, PSMA7, PSMB1, PSMB2, PSMB3, PSMB4, PSMB5, PSMB6, PSMB7, PSMB8, PSMB9, PSMC2, PSMC3, PSMC4, PSMC5, PSMC6, PSMD1, PSMD10, PSMD11, PSMD12, PSMD13, PSMD14, PSMD2, PSMD3, PSMD4, PSMD5, PSMD6, PSMD7, PSMD8, PSMD9, PSME1, PSME2, PSME3, PSME4, PSMF1, PTEN, PTGDR, PTGES3, PTK2, PTK2B, PTK6, PTP4A1, PTPN1, PTPN11, PTPN12, PTPN13, PTPN23, PTPN3, PTPN4, PTPN6, PTPN7, PTPRJ, PTPRK, PXN, RAB28, RAB3GAP2, RAB5A, RAB8A, RAC1, RAC3, RACGAP1, RAD17, RAD51B, RAD9A, RAF1, RALB, RALGDS, RAN, RANBP2, RANGAP1, RAP1A, RAP1B, RAPGEF1, RAPGEF2, RARA, RARB, RASA1, RB1, RBBP4, RBBP5, RBBP7, RBBP8, RBCK1, RBL1, RBPJ, RBX1, RELA, RELB, RELN, RET, RGL1, RHOA, RHOB, RHOU, RING1, RIOK1, RIPK1, RIPK2, RIPK3, RMI1, RNF2, RNF38, ROBO1, ROCK1, ROCK2, RORC, RPA1, RPA2, RPL10, RPL10A, RPL11, RPL12, RPL13, RPL13A, RPL14, RPL17, RPL18A, RPL19, RPL21, RPL22, RPL22L1, RPL23, RPL23A, RPL24, RPL26, RPL26L1, RPL27, RPL28, RPL29, RPL30, RPL32, RPL34, RPL35, RPL35A, RPL36, RPL36A, RPL36AL, RPL37A, RPL38, RPL39, RPL39L, RPL4, RPL5, RPL7, RPL7A, RPL8, RPLP0, RPLP2, RPP14, RPP21, RPP30, RPP38, RPP40, RPS10, RPS11, RPS12, RPS13, RPS14, RPS15, RPS15A, RPS16, RPS17, RPS18, RPS19, RPS2, RPS20, RPS21, RPS23, RPS24, RPS25, RPS26, RPS27, RPS27A, RPS27L, RPS28, RPS29, RPS3, RPS3A, RPS4X, RPS5, RPS6, RPS6KA1, RPS6KA2, RPS6KA4, RPS6KA6, RPS6KB1, RPS6KB2, RPS7, RPS8, RPS9, RPSA, RPTOR, RRAGD, RRAS, RUNX1, RUNX3, RUVBL2, RXRA, RXRB, RXRG, S100A4, S100B, S1PR1, S1PR2, SAA1, SAP30, SCNN1A, SDC1, SDC2, SDC3, SDC4, SEC13, SEC61A1, SEC61B, SEC61G, SEH1L, SERBP1, SERPINE1, SESN2, SETD7, SF3B1, SFN, SGK1, SHC1, SHC2, SHC3, SIN3A, SIRT1, SIRT2, SKIL, SKP1, SKP2, SLC25A4, SLC2A4, SLC9A1, SMAD1, SMAD2, SMAD3, SMAD4, SMAD5, SMAD7, SMAD9, SMARCA2, SMARCA4, SMARCC1, SMARCC2, SMARCD1, SMARCD3, SMARCE1, SMO, SMURF1, SMURF2, SNAP25, SNCA, SNIP1, SNRPB, SNRPD2, SNW1, SOCS1, SOCS2, SOCS3, SOD1, SOD2, SORT1, SOS1, SOS2, SP1, SP3, SPHK1, SPOP, SPOPL, SPP1, SPRED1, SPRED2, SPRY2, SPTAN1, SPTBN1, SPTBN2, SQSTM1, SRC, SREBF1, SRF, SRP14, SRP54, SRP68, SRP9, SSRP1, STAM2, STAMBP, STAT1, STAT2, STAT3, STAT4, STAT5A, STAT5B, STAT6, STIP1, STK11, STMN1, STRN, STUB1, SUFU, SUMO1, SUMO2, SUMO3, SUZ12, SYK, SYVN1, TAB2, TAB3, TADA2B, TAF2, TAF4, TAF6, TAF9, TAF9B, TALDO1, TANK, TBC1D4, TBC1D7, TBL1X, TBL1XR1, TBP, TBX3, TCEA1, TCF7, TCF7L1, TCF7L2, TCP1, TEK, TFAP2A, TFAP2B, TFDP1, TFF1, TFF3, TGFA, TGFB1, TGFB3, TGFBR1, TGFBR2, THBS1, THPO, THRA, THRAP3, THRB, TIAM1, TJP1, TLE1, TLE2, TLE4, TLN1, TLR2, TLR4, TNF, TNFAIP3, TNFRSF10B, TNFRSF1A, TNFRSF1B, TNFSF10, TNIP2, TNKS, TNKS2, TNRC6A, TNRC6C, TOPBP1, TP53, TP53BP1, TP53BP2, TP63, TP73, TPR, TRAF2, TRAF3, TRAF6, TRIM24, TRIM25, TRIM28, TRIP6, TRRAP, TSC1, TSC22D3, TTC5, TUBA1A, TUBA1B, TUBA1C, TUBB2A, TUBB2B, TYK2, UBA3, UBA52, UBA7, UBB, UBC, UBE2D1, UBE2D2, UBE2D3, UBE2E1, UBE2G2, UBE2I, UBE2K, UBE2M, UBE2N, UBE2S, UBE2V2, UBE3A, UBQLN1, UBQLN2, UBR5, UBTF, UBXN7, UGCG, ULK1, ULK2, USP28, USP4, USP9X, UTRN, VAMP2, VAV1, VCAM1, VCL, VCP, VDAC1, VDR, VEGFA, VIM, VLDLR, WAS, WASF1, WASF2, WASF3, WASL, WDR82, WNT5A, WRN, WWTR1, XIAP, XPO1, XRCC3, XRCC6, YAP1, YES1, YWHAB, YWHAE, YWHAG, YWHAH, YWHAQ, YWHAZ, YY1, ZEB1, ZFYVE9, ZNF274, ZYX

Column: Table8.XLSX-SuppTab8_LUAD_cTaG2_predictions-Unnamed_1
Caption: Click here for additional data file
Genes (1155): AASDHPPT, AATF, ABCA1, ABL1, ACAA1, ACAA2, ACAT1, ACO2, ACOX1, ACP5, ACSS1, ACTB, ACTL6A, ACTN1, ACTN2, ACTN4, ACTR1B, ADAM10, ADAM17, ADK, ADRM1, ADSL, AGO1, AGO2, AGO3, AGO4, AGT, AK3, AKR1B1, AKR1C1, AKR1C3, AKT1, AKT2, AKT3, ALDH1L1, ALDH6A1, ALDH7A1, ALYREF, ANAPC13, ANKRD44, AOC1, AP2A1, AP2M1, AP2S1, AP3B1, APBA1, APC, APOH, APP, APRT, AQR, AR, ARAF, ARF6, ARHGAP21, ARHGEF6, ARHGEF7, ARHGEF9, ARID1A, ARIH2, ARNT, ARRB1, ARRB2, ASPA, ATF2, ATF4, ATM, ATP1A2, ATP1B3, ATP6V0D2, ATP6V0E1, ATP6V1C1, ATP6V1D, ATR, AURKAIP1, B3GAT1, B4GALT3, BAD, BAG3, BARD1, BAX, BCAR1, BCL2, BCL2L1, BCL6, BCOR, BCORL1, BCR, BDNF, BECN1, BID, BIRC2, BIRC3, BIRC5, BLK, BMP2, BMPR1A, BMX, BPTF, BRAF, BRCA1, BRCA2, BRCC3, BRPF3, BTK, BTRC, BUB1B, C4B, C9orf72, CACNA1F, CACNB3, CACNG4, CALCA, CALM1, CALM2, CALM3, CAMK2A, CAMK2D, CAMK2G, CAP1, CAPN1, CARD16, CARM1, CASP1, CASP10, CASP3, CASP7, CASP8, CASP9, CAV1, CBFB, CBL, CBX1, CBX7, CCL20, CCL4, CCNA2, CCNB1, CCND1, CCND2, CCND3, CCNG1, CCNH, CCT2, CD14, CD2, CD247, CD36, CD3G, CD4, CDC20, CDC25A, CDC27, CDC37, CDC42, CDC45, CDC5L, CDH1, CDIPT, CDK1, CDK2, CDK4, CDK5, CDK6, CDK9, CDKN1A, CDKN1B, CDKN1C, CDKN2A, CDO1, CEBPA, CEBPB, CETN2, CFAP36, CFP, CFTR, CHCHD3, CHD3, CHD4, CHEK1, CHMP4C, CHMP7, CHRM1, CHST9, CHUK, CLEC4E, CLNS1A, CLTB, CNKSR1, CNOT7, COL4A5, COPS2, COPS3, COPS4, COPS5, COPS6, COPS7A, COX10, COX5A, CPSF1, CPSF2, CPT1A, CRBN, CREB1, CREB3L4, CREBBP, CRK, CRKL, CRTC2, CSK, CSNK1A1, CSNK1D, CSNK1E, CSNK2A1, CSNK2B, CTBP1, CTNNA1, CTNNB1, CTNND1, CUL1, CUL3, CUL5, CWC15, CXCL12, CXCL8, CXCR1, CYC1, CYCS, CYP2A13, DAB2IP, DAG1, DAP3, DAXX, DCTN2, DCTN3, DCTN4, DCTN5, DDB1, DDB2, DDC, DDIT3, DDX27, DDX5, DENND5B, DERA, DHH, DHRS9, DHX38, DHX9, DICER1, DKC1, DLAT, DLD, DLG1, DLST, DNAJB6, DNAJC21, DNAJC8, DNM2, DNMT1, DOCK4, DOT1L, DR1, DROSHA, DTL, DVL1, DVL2, DVL3, DXO, DYNC1H1, DYNC1I2, DYNC1LI1, DYNLL1, E2F1, ECI2, EDA, EDF1, EDN1, EDN3, EDNRA, EEF1A1, EFNA1, EFTUD2, EGF, EGFR, EGLN3, EGR1, EHHADH, EHMT2, EIF1B, EIF2AK2, EIF2S1, EIF3B, EIF4A1, EIF4A2, EIF4A3, EIF4G1, EIF4G3, EIF5B, EIF6, ELMO1, ELP3, ENY2, EP300, EPN2, EPS15, ERBB2, ERBB3, ERCC1, ERCC3, ERLIN2, ERN1, ESR1, ESR2, ETF1, ETV1, EXOSC10, EYA4, F2R, FAM53C, FAN1, FAS, FASLG, FAU, FBL, FBXL19, FBXW11, FCER1G, FCER2, FCGR1A, FGA, FGFR1, FGFR1OP2, FGFR2, FGR, FH, FKBP1A, FKBP4, FLNA, FLT4, FN1, FOS, FOXO1, FOXO3, FOXO4, FPR1, FYN, FZD5, FZR1, G6PD, GAB1, GAB2, GABARAP, GABARAPL2, GAK, GALC, GALNT3, GATAD2B, GBP2, GCC2, GFRA1, GJA1, GLE1, GLI1, GLI2, GMPS, GNA11, GNA12, GNA13, GNA15, GNAI1, GNAI3, GNAO1, GNAQ, GNAS, GNB1, GNB5, GNG2, GNL3, GNPAT, GOT1, GOT2, GPC1, GPS1, GPT2, GRB2, GRIA1, GRIP2, GSK3B, GTF2A1, GTF2B, GTF2E1, GTF2F1, GUK1, HBEGF, HCFC1, HCFC2, HCK, HDAC1, HDAC2, HDAC3, HDAC4, HDAC5, HDAC6, HELZ2, HES1, HGF, HGS, HIF1A, HK2, HK3, HLA-A, HLA-DRA, HMG20B, HMGA1, HMGB1, HMGCL, HMGCLL1, HMGCR, HNRNPD, HNRNPH3, HRAS, HSD17B10, HSD17B4, HSD17B6, HSF1, HSP90AA1, HSP90AB1, HSPA13, HSPA1A, HSPA1B, HSPA2, HSPA4, HSPA5, HSPA8, HSPA9, HSPD1, IDE, IDH3G, IFIT1, IFIT3, IFITM1, IGF1, IGF1R, IGFALS, IGFBP5, IKBKB, IKBKG, IL18, IL2RB, IL2RG, IL6, IL6R, ILK, IMPA2, INCENP, INPP4A, INPP5D, INPP5K, INSIG1, INSR, IP6K1, IP6K2, IRAK1, IRAK3, IRF1, IRF2, IRF3, IRF4, IRF6, IRF7, IRS1, IRS2, ISG15, ITCH, ITGA1, ITGA2, ITGA2B, ITGA4, ITGA9, ITGAL, ITGAM, ITGAV, ITGAX, ITGB1, ITGB3, ITGB4, ITGB5, ITPR1, ITSN2, IWS1, JAK1, JAK2, JAK3, JAM3, JUN, JUNB, JUP, KAT2A, KAT2B, KAT5, KAT8, KCNMB2, KCTD10, KDM1A, KDM3A, KDR, KEAP1, KHSRP, KIT, KITLG, KMT2A, KRAS, LAMA1, LAMA3, LAMA5, LAMC2, LAMTOR4, LAT, LCK, LCP2, LDB1, LEF1, LIF, LMO4, LPAR2, LPAR3, LPL, LRAT, LRP2, LRP5, LRP6, LRRC47, LRRK2, LSM4, LY96, LYN, LZTR1, MAF1, MAGI3, MAN2A1, MAOB, MAP2, MAP2K1, MAP2K2, MAP2K3, MAP2K4, MAP2K6, MAP2K7, MAP3K1, MAP3K14, MAP3K3, MAP3K5, MAP3K7, MAPK1, MAPK10, MAPK11, MAPK12, MAPK13, MAPK14, MAPK3, MAPK6, MAPK8, MAPK9, MAPKAPK3, MAPT, MAX, MBD3, MBTPS1, MCAT, MCF2L, MCM2, MCM3, MCM4, MCM7, MCRS1, MDC1, MDM2, ME1, MEAF6, MECP2, MED1, MED10, MEF2A, MEF2C, MEF2D, MET, MGA, MLLT3, MLST8, MLX, MOSPD2, MOV10, MPV17, MRPL11, MRPL3, MRPL49, MRPS7, MTA2, MTOR, MTR, MTSS1, MUC5AC, MUSK, MVB12B, MYB, MYBBP1A, MYBL2, MYC, MYD88, MYH2, MYO1C, MYO6, NAT10, NBN, NCBP2, NCK1, NCK2, NCLN, NCOA1, NCOA2, NCOA3, NCOA6, NCOR1, NCOR2, NDUFA2, NDUFB10, NDUFB7, NDUFS5, NDUFS6, NEDD4, NEDD8, NF1, NFATC1, NFATC2, NFATC3, NFKB1, NFKB2, NFKBIA, NFYB, NGF, NGFR, NMD3, NOD1, NOL6, NOP10, NOP56, NOP58, NOS2, NOS3, NOTCH1, NOTCH3, NOTCH4, NR1H3, NR3C1, NR3C2, NRAS, NRG1, NRIP1, NTPCR, NTRK1, NTRK3, NUCLEOLIN, NUDT16, NUMB, NUP153, NUP160, NUP188, NUP205, NUP210, NUP214, NUP43, NUP50, NUP62, NUP98, OBSL1, OCRL, OGT, ORC1, OSTC, P4HA1, P4HA2, PA2G4, PABPC1, PAFAH1B1, PAIP1, PAK1, PAK2, PAK4, PAPOLA, PARD6A, PARP1, PCNA, PDCD6, PDGFB, PDGFRA, PDGFRB, PDPK1, PDS5A, PEBP1, PELP1, PES1, PGD, PGR, PHF12, PIAS1, PIAS3, PIGR, PIK3C2A, PIK3C3, PIK3CA, PIK3CB, PIK3CD, PIK3CG, PIK3R1, PIK3R3, PIK3R6, PIKFYVE, PIM1, PIN1, PINK1, PIP4K2B, PIP5K1A, PIP5K1B, PIP5K1C, PLAUR, PLCB4, PLCG1, PLCG2, PLK1, PLRG1, PML, PMPCA, PMPCB, PNP, POLE3, POLR1A, POLR1D, POLR2A, POLR2B, POLR2C, POLR2E, POLR2G, POLR2K, POM121, POM121C, PPARA, PPARG, PPARGC1A, PPIG, PPIL4, PPP1CA, PPP1CB, PPP1CC, PPP1R15B, PPP1R2, PPP2CA, PPP2CB, PPP2R1A, PPP2R1B, PPP2R2B, PPP2R5A, PPP2R5B, PPP2R5C, PPP2R5D, PPP3CA, PPP3CB, PPP3R1, PPP4R2, PPP5C, PRKAA1, PRKAB1, PRKAB2, PRKACA, PRKACB, PRKAG1, PRKAG2, PRKAR2A, PRKCA, PRKCB, PRKCD, PRKCE, PRKCI, PRKCZ, PRKDC, PRMT1, PRMT5, PRNP, PRPF19, PRPF38A, PSEN1, PSMA1, PSMA3, PSMA6, PSMA7, PSMB1, PSMB2, PSMB3, PSMB8, PSMB9, PSMC1, PSMC4, PSMC5, PSMD1, PSMD11, PSMD12, PSMD14, PSMD2, PSMD3, PSMD4, PSMD7, PSMD8, PSME1, PSME2, PSME3, PSME4, PSMF1, PSMG2, PTCD3, PTEN, PTGES3, PTGS1, PTK2, PTK2B, PTPN1, PTPN11, PTPN13, PTPN2, PTPN6, PXN, PYCR2, PYGM, RAB28, RAB3GAP2, RAB5A, RAB7B, RAB8A, RAC1, RAC2, RAC3, RAD23A, RAD23B, RAD50, RAE1, RAF1, RALA, RAN, RANBP2, RAP1A, RAP1B, RAPGEF4, RASA1, RB1, RBBP4, RBBP5, RBBP7, RBBP8, RBL2, RBM10, RBM22, RBPJ, RBX1, RCOR1, RELA, RET, RFC1, RGS1, RHEB, RHOA, RIMKLB, RING1, RIPK1, RIPK2, RIPK3, RND1, RNF2, RNF216, RNF4, ROBO1, ROBO2, ROCK1, ROCK2, ROMO1, RORA, RPA1, RPA2, RPL11, RPL13A, RPL19, RPL23, RPL32, RPL39L, RPL5, RPLP0, RPS11, RPS14, RPS15, RPS17, RPS18, RPS19, RPS2, RPS26, RPS27, RPS27A, RPS27L, RPS29, RPS3, RPS4X, RPS5, RPS6, RPS6KA6, RPS6KB1, RPS6KB2, RPS7, RPS8, RPTOR, RRAS, RRM1, RRM2B, RRP8, RTEL1, RUNX1, RUNX2, RUNX3, RUVBL1, RUVBL2, RXRA, RXRB, RYR1, S1PR1, SAE1, SAP18, SCFD1, SCFD2, SDC2, SDC3, SDC4, SDHB, SEC13, SEC61B, SEC61G, SEH1L, SELP, SESN1, SETD2, SF3A2, SF3A3, SF3B4, SF3B6, SFN, SFXN2, SGMS1, SH3BP2, SH3KBP1, SHC1, SHH, SHMT2, SIN3A, SIN3B, SIRT1, SKP1, SKP2, SLC25A4, SLC2A4, SLC9A1, SMAD1, SMAD2, SMAD3, SMAD4, SMAD7, SMAD9, SMARCA4, SMARCB1, SMARCC2, SMARCD1, SMARCE1, SMC1A, SMPD1, SMURF1, SNAP23, SNRPB, SNRPC, SNRPD2, SNRPN, SNW1, SNX4, SOCS3, SOD1, SOD2, SORT1, SOS1, SOX2, SP1, SP100, SPI1, SPOP, SQSTM1, SRC, SREBF1, SRSF11, SSR3, SSRP1, ST3GAL2, STAM2, STAT1, STAT2, STAT3, STAT4, STAT5A, STAT5B, STK11, STK24, STK40, STON2, STRN, STUB1, STX4, STX5, STX6, SUDS3, SUFU, SULT1A2, SUMO1, SUMO2, SUMO3, SUPT16H, SYK, SYMPK, SYT1, TAB1, TAB2, TACC1, TADA2B, TADA3, TAF1, TAGLN, TALDO1, TBK1, TBL1X, TBL1XR1, TBP, TCEA1, TCF7, TCF7L1, TCF7L2, TFDP1, TGFB1, TGFB3, TGFBR1, TGFBR2, THBS2, THY1, TIMMDC1, TJP1, TK1, TKTL1, TLE4, TLN1, TLR2, TLR4, TMCO1, TMED4, TNF, TNFRSF1A, TNN, TNRC6A, TNRC6B, TNRC6C, TOMM22, TOMM40, TP53, TP63, TP73, TPR, TRA2B, TRADD, TRAF2, TRAF6, TRIB3, TRIM28, TRRAP, TSC1, TSG101, TTC5, TUBA1C, TUBA4A, TYK2, TYMS, U2AF1, UBA52, UBA6, UBA7, UBB, UBC, UBE2A, UBE2B, UBE2D1, UBE2D2, UBE2E1, UBE2G1, UBE2G2, UBE2I, UBE2J2, UBE2K, UBE2L3, UBE2L6, UBE2M, UBE2N, UBE2R2, UBE2V2, UBE2W, UBE3A, UBE3C, UBQLN2, UBQLN4, UBXN7, UGCG, ULK1, UQCRQ, USP7, VAMP2, VANGL2, VAV1, VAV2, VAV3, VCL, VCP, VDAC1, VLDLR, VPS28, VPS37B, WASL, WDR48, WDR5, WDR82, WEE1, WNT3A, WWTR1, XIAP, XPC, XPO1, XPOT, YAP1, YES1, YLPM1, YWHAB, YWHAE, YWHAG, YWHAH, YWHAQ, YWHAZ, YY1, ZMYND8, ZNF219, ZNHIT2
